Paper: PMC6086728
Gene lists read by software from the paper's tables and supplementary files (Rummagene). Names were converted to human gene symbols, whatever the organism studied; row order is not kept.

Column: v1.xml-Table_4-Cytokines
Genes (7): IL2 IL15 IL4 IL13 IL6 IL10 TNF
